Paper: PMC12626280
Gene lists read by software from the paper's tables and supplementary files (Rummagene). Names were converted to human gene symbols, whatever the organism studied; row order is not kept.

Column: CRE2-11-e70253-s001.pdf-1-KRT5
Genes (9): LORICRIN, IVL, FLG, TGM1, KRT6A, KRT19, KRT10, KRT14, KRT1
